Paper: PMC4041355
Source: Rummagene, which extracts columns of genes from supplementary tables. Genes are given as human symbols even where the study used another organism, and not in the table's order.

Column: 1751-0147-56-33.nxml--Unnamed_0
Caption: B + A × X  and exponential Cyt=y0×e−K×X regression analyses (presented in Table **3**)  Statistics for the regression analysesCytokineIL-9IL-10IL-12p40IL-12p70IL-17AEotaxinKCMCP-1MIP-1βRANTES
Genes (6): IL10 CCL2 CALCA IL9 CCL5 IL17A
